Paper: PMC3551254
Source: Rummagene, which extracts columns of genes from supplementary tables. Genes are given as human symbols even where the study used another organism, and not in the table's order.

Column: fgene-03-00329.nxml--Gene
Caption: presents only statistically significant associations, whereas Table 2 presents only null associations. Tables 3– **5**  Null associations between polymorphisms in xenobiotic metabolizing enzymes and breast cancer outcomes after chemotherapyCBR3CYP2B6CYP2C8CYP2C9CYP2C19CYP2D6CYP3A4CYP3A5CYP3A7GSTA1GSTM1GSTO2GSTP1GSTT1GSTZ1
Genes (15): GSTA1 CYP3A5 CYP2C19 CYP2C9 CYP2B6 GSTZ1 GSTT1 CYP3A7 CYP3A4 GSTO2 CYP2C8 GSTP1 CYP2D6 GSTM1 CBR3
